Paper: PMC10584920 (part 2 of 2)
Source: Rummagene, which extracts columns of genes from supplementary tables. Genes are given as human symbols even where the study used another organism, and not in the table's order.

Column: 41467_2023_42445_MOESM5_ESM.xlsx-Supplementary_Table_5-TF1_Ensembl_Gene_ID
Caption: Supplementary data
Genes (242): AKAP8, BACH2, NKX3-1, SALL1, RXRG, ETS1, TBP, PRDM2, HIF1A, ZSCAN21, EGR1, ETS2, SMAD3, NKX2-5, NR2F6, SMAD1, PITX1, POU3F2, SMAD4, KLF6, MEOX2, ARID5A, IRX4, ESRRA, GATAD2A, RBPJ, NR1H4, SATB1, BMAL2, FIZ1, ZNF397, DRAP1, SREBF1, JUN, DACH1, GATA4, RARB, VDR, ARNT2, PCGF6, HIC1, GRHL2, RBCK1, MYB, MLX, MYOG, NPAS2, PIN1, AHR, MAX, LYL1, MXD3, MAFF, TFAP2A, RARG, BCL11B, HOXA5, HSF2, ATF2, CLOCK, NFYB, DBP, IKZF5, E2F4, HNF4A, ZNF446, ASCL1, MAFK, MECOM, SAFB, RARA, ZNF212, HOXB7, MXD1, PPARD, NR5A1, NR0B1, MBD1, LMX1A, CXXC1, HINFP, MITF, ISL1, ERG, E4F1, FOXG1, TAL1, OLIG1, DR1, FOXP3, RUNX2, SETDB1, SMAD5, TFDP1, EPAS1, ZHX1, TP53, NR1I3, GTF2I, SREBF2, CENPB, GRHL1, CENPX, CEBPB, GLI1, SMYD3, NR1H3, MECP2, E2F5, TERF1, POU2F2, NFYA, POU2AF1, ADNP, NR1H2, BATF2, DLX2, FOXH1, CDX1, BATF, IRF8, NR5A2, ESR2, FOSB, CEBPZ, GATA2, GATA3, ARNT, ESRRG, ZBTB16, BMAL1, IRF4, BATF3, MYOD1, MYF5, MBD3, FOXO3, FOXM1, DDIT3, ATF4, MAFG, IKZF3, NR2F2, PBX1, ETV6, NR4A2, NR3C1, SKIL, E2F1, ZBTB48, IKZF4, BACH1, SOX4, KLF9, PPARA, ATF3, MEF2C, STAT3, MYC, TP63, SKI, ELK4, NEUROD1, TCF4, CEBPG, MEIS2, KLF5, JUNB, DNMT1, IRF1, TCF3, CENPS, SHOX, CREB1, HESX1, BHLHE40, SRF, GTF2B, SP1, BPTF, ZNF174, KDM5B, NCOA3, LEF1, PATZ1, CEBPE, TCF21, ATF6, IKZF1, BCL6, NR1D2, ESR1, NR4A1, RELA, TOPORS, HOXC8, ARID3A, LCOR, NR1I2, GATA1, NR4A3, NCOA2, HMGA1, HMGA2, POU5F1, IRF9, FOSL1, ATF7, POU2F1, CEBPA, E2F6, TCF12, ZHX2, MAF, FOSL2, HNF4G, PPARG, HOXB1, NR2F1, GLI3, RXRA, MSX1, ZBTB17, RORC, MEOX1, AR, E2F3, NR2C1, MBD2, STAT1, ZNF24, MYCN, REL, NCOA1, FLI1, GLI2, NFKB1, BCL11A, CREB3, PAX3, BAZ2A, FOS

Column: 41467_2023_42445_MOESM5_ESM.xlsx-Supplementary_Table_5-TF2
Caption: Supplementary data
Genes (248): JUN, SREBF1, PAX3, POU5F1, ATF3, TSC22D1, RORC, SRF, TFAP2A, SMYD3, NR1H3, RARA, NFE2L2, POU2F2, MITF, NCOA1, NFATC2, ESRRA, SPI1, USF1, MXD4, PBX1, NKX2-1, PAX6, RELB, ZNF121, YBX1, MAFK, PAX1, ESR1, NRL, SP140, ZNF653, ZNF143, SMAD4, ZNF24, HMGA1, NFYC, TFE3, ZBTB16, PA2G4, ISL1, GRHL3, RUNX1, NFYA, CEBPG, NR1I2, STAT1, MLXIP, ZNF76, CEBPE, MAF, NR2F1, TOPORS, TCF4, MXI1, SNAPC4, VDR, EPAS1, NFYB, MLX, ZEB2, POU4F1, FOS, KLF6, ZFP91, SMAD5, IKZF3, THRA, YY1, SKI, TWIST2, SIM1, TCF7L2, MNT, STAT6, NR3C1, POU1F1, CREBZF, SAFB, STAT3, LCOR, ARNT, FOXK2, NR2C1, PCGF2, HMGA2, FOSB, SAFB2, MBD2, IKZF4, ZBTB49, RXRG, MSX1, MYOD1, IRF8, MAFG, CENPX, STAT2, MYB, LMX1A, TEAD1, NFKB1, KDM5B, TMF1, MGA, PATZ1, RUNX2, ZNF829, ZFPM2, NR2E3, LHX4, SP100, TERF2, JUNB, TERF1, ZBTB8A, ATF4, NR3C2, MXD1, TWIST1, RBCK1, PGR, ZNF133, NFE2L1, PPARA, JUND, NCOA3, NR2F6, NR1I3, TAL1, ZBTB7A, IRF9, PPARD, TCF12, ZBTB17, NPAS2, MAX, BCL6B, SOX6, DRAP1, SOX9, NR1H4, FOXH1, POU2F1, PRDM2, MXD3, PLSCR1, NFKB2, SPDEF, TBP, GLI3, MAZ, REL, BMAL1, TCF21, POU4F2, RELA, CEBPA, PHF1, TFDP1, SP1, IRF4, PURA, NR2F2, HOXC8, ZNF3, SMAD3, NCOA2, TP73, ESR2, RXRB, STAT5A, RORA, ETS2, TFDP2, ZNF446, RARB, ZNF451, THRB, IKZF5, GATA1, NR0B1, POU2AF1, RXRA, MYC, SIM2, MYCN, PIN1, SMAD1, PAX9, MLXIPL, TP63, TRERF1, HNF4A, TP53, ETV6, DDIT3, FOSL2, THAP7, NFE2L3, FLI1, MYBL2, SREBF2, EGR1, CLOCK, MBD3, PPARG, TEAD4, BCL6, KLF5, SRY, SETDB1, HIF1A, HOXB7, KAT7, MECOM, MTERF4, NR5A1, SOX5, SIX3, BATF3, FOXO1, ZFP90, TTF1, NR2C2, NR5A2, SOX10, TCF3, MAFF, ZNF398, ZHX3, ESRRG, PCGF6, ZHX1, ZBTB7C, MSX2, ZSCAN32, FOSL1, TBX5, RARG, NKX3-1, NR2E1, ZNF281, CREB1, POU3F2, ZBTB32, GATA3

Column: 41467_2023_42445_MOESM5_ESM.xlsx-Supplementary_Table_5-TF2_Ensembl_Gene_ID
Caption: Supplementary data
Genes (246): POU1F1, NR5A1, IRF8, EGR1, ZNF133, PURA, TAL1, ISL1, RARG, RARA, SAFB, SPI1, POU2AF1, MITF, ZNF829, SP1, STAT1, NR1H3, USF1, TFDP1, MECOM, STAT6, SMAD5, ZHX3, POU3F2, MAFF, NR0B1, SREBF1, MLX, SMAD4, HMGA1, ZNF143, TFAP2A, GRHL3, MAX, POU2F2, CEBPE, STAT2, NR2F6, FOSB, CREBZF, GLI3, ATF3, NCOA2, KAT7, RELA, SMAD1, TFE3, PATZ1, CLOCK, PAX1, MAZ, ZBTB17, IKZF3, HOXB7, RUNX1, MLXIPL, RUNX2, FOSL1, TCF12, RORA, ZBTB7A, NFYB, ZBTB8A, NRL, SP140, MAF, IRF4, DRAP1, REL, TRERF1, SOX9, POU2F1, SP100, ZNF451, ETV6, DDIT3, KLF5, IKZF4, TWIST1, SPDEF, MYOD1, NR1H4, NCOA1, NR3C2, MYC, IRF9, EPAS1, ZFP90, RELB, NKX2-1, ZBTB7C, TBP, GATA3, ESR2, RORC, PPARG, FOXO1, JUNB, ZSCAN32, HNF4A, TP63, PAX9, SIM1, PA2G4, MSX2, FOS, SETDB1, HMGA2, NR5A2, NFATC2, PAX3, FOXK2, PGR, TCF21, BATF3, NR2E3, HOXC8, MTERF4, PPARD, NFE2L2, CEBPA, RXRA, NKX3-1, SRF, SMYD3, ZNF398, CEBPG, MSX1, RBCK1, JUND, SREBF2, TEAD4, ETS2, MGA, MYCN, THAP7, SIM2, NPAS2, SKI, ESR1, MYB, ESRRG, BCL6, ZNF653, YBX1, NR2F2, YY1, ZNF281, MXD3, MBD3, TMF1, SAFB2, VDR, NFKB2, CENPX, NR1I3, POU4F2, MBD2, ZNF121, SOX5, TEAD1, NR2C2, JUN, TWIST2, STAT5A, ZHX1, LMX1A, CREB1, ZBTB49, SOX6, POU5F1, TFDP2, NR3C1, PAX6, TTF1, SNAPC4, MYBL2, ZEB2, ZBTB16, IKZF5, PRDM2, NR2C1, TCF4, BCL6B, THRA, NFE2L1, LHX4, NR2E1, MNT, MLXIP, PCGF6, ZNF24, RXRG, NCOA3, KLF6, LCOR, TBX5, TSC22D1, TCF7L2, TERF2, FLI1, MAFK, FOSL2, ZFP91, NFE2L3, PPARA, HIF1A, PBX1, ESRRA, NR1I2, MXD1, SRY, NFYA, ZBTB32, ZNF446, BMAL1, SIX3, SMAD3, ATF4, TP73, MAFG, MXI1, ZNF76, PCGF2, TP53, NFKB1, FOXH1, NR2F1, TOPORS, SOX10, ZFPM2, ARNT, NFYC, PLSCR1, THRB, MXD4, TCF3, STAT3, KDM5B, PIN1, POU4F1, GATA1, TERF1, ZNF3, RARB

Column: 41467_2023_42445_MOESM5_ESM.xlsx-Supplementary_Table_6-TF
Caption: Supplementary data
Genes (191): IRF9, HESX1, KLF6, ESR1, ZNF417, MLXIPL, E2F1, SMAD5, NR4A1, ZBTB49, IRX4, ZSCAN32, ZNF84, BMAL1, ESRRA, MECOM, MXI1, NR3C1, ZBTB32, MYOG, ETS1, MTERF4, HSF2, MAFG, HNF4A, IKZF4, DDIT3, CENPX, MYCN, ZSCAN21, MAX, RUNX2, TP53, ZNF669, TFDP2, ZBTB38, MLX, TFAP2A, POU2F2, ESRRG, HMGA1, SMYD3, TBP, DLX2, SHOX, PPARD, HOXB7, MLXIP, RXRG, SOX6, ATF6, GATA3, E2F2, SMAD3, ISL1, ZFP91, RELA, ZBTB16, SOX10, IRF1, LMX1A, NCOA3, SKI, CEBPG, ATF3, THRA, GTF2B, NR1H2, LCOR, ZNF765, NR2C2, RARG, E2F4, ZBTB35, HNF4G, SAFB2, PLSCR1, MAFF, FOSB, ZBTB25, MNT, CLOCK, BATF, MAF, RARA, ZNF132, KLF5, YY1, VDR, ATF4, THAP7, GATAD2B, HOXA5, MBD2, USF1, POU5F1, IRF3, ARID5A, ZFPM2, JUNB, NFKB1, MBD3, NR2C1, SAFB, BMAL2, BATF3, RELB, NR2F2, EGR1, ZFP90, ZNF174, NFYB, MXD1, DR1, NR1I3, ZNF446, RBPJ, PCGF2, ATF7, TMF1, JUN, NR1H4, TP63, FOSL1, SOX5, HIF1A, HINFP, FOXP3, NR2F1, GATA1, SIM1, NFYA, MAFK, E2F6, ARNT, SOX4, GATA2, GLI3, FOS, TP73, IKZF3, NR1I2, ZNF121, POU1F1, HOXC8, MXD3, SMAD4, SIM2, E4F1, ESR2, CREB3, SMAD1, NCOA1, CENPS, TFDP1, BCL6, GATAD2A, NR1H3, NFYC, SRF, ZNF281, THRB, NFE2L2, RORC, IKZF5, ZNF24, ETS2, MAZ, ZNF133, PPARA, NR0B1, NFE2L1, DACH1, PBX1, FOSL2, STAT1, TWIST2, PHF1, RXRA, PPARG, NR1D2, MYC, MSX1, PIN1, RARB, MXD4, REL, STAT5A, TEAD4, NR4A2, ATF2

Column: 41467_2023_42445_MOESM5_ESM.xlsx-Supplementary_Table_6-Ensembl_Gene_ID
Caption: Supplementary data
Genes (188): SMAD4, RELA, NFYA, RARG, ATF7, TP73, TBP, ZBTB16, RUNX2, GATA2, ESR2, MXD4, ESRRG, HNF4A, NR1H4, MYC, RBPJ, EGR1, STAT1, ZSCAN32, JUNB, RXRA, E4F1, FOS, TMF1, KLF6, CEBPG, GTF2B, FOSL1, MLXIPL, SOX5, SOX4, FOXP3, REL, MAFG, HNF4G, PIN1, NFYB, ETS1, DACH1, MTERF4, IRF1, BCL6, MAX, CLOCK, SMAD5, HMGA1, PLSCR1, ZBTB32, ZNF281, ZNF84, ZFP90, ZFPM2, PPARA, ZBTB49, TEAD4, ZNF133, BMAL2, MXD1, SHOX, ZNF669, PPARD, SMAD1, CENPS, FOSL2, ZNF24, KLF5, TFDP1, IKZF4, TFDP2, ARID5A, RARB, ZBTB25, NFYC, GATAD2A, THRA, MAF, ZNF417, MAZ, NR2C1, NR1D2, NR4A1, IRX4, MYCN, ESRRA, POU2F2, NCOA3, ATF2, MLXIP, ZNF132, YY1, E2F4, ZNF765, TFAP2A, MYOG, ZSCAN21, MSX1, HINFP, SMAD3, HOXC8, CREB3, E2F1, MNT, GATA1, HOXB7, SAFB, BMAL1, PPARG, ZNF446, ZFP91, RARA, HSF2, ATF4, TWIST2, IRF9, ARNT, ETS2, POU5F1, MECOM, ESR1, THRB, GATA3, IKZF5, DR1, MAFF, NR3C1, DLX2, STAT5A, HOXA5, ZNF174, NFE2L1, NR1H2, SAFB2, RELB, SOX10, NCOA1, NR1I3, NR1H3, SKI, IRF3, GLI3, PBX1, SMYD3, HIF1A, SIM1, TP63, ATF3, SIM2, HESX1, TP53, MLX, BATF, VDR, THAP7, BATF3, NFKB1, IKZF3, NR0B1, NR2C2, ISL1, NR2F2, PCGF2, SOX6, MBD3, MBD2, DDIT3, RXRG, ZBTB35, ZNF121, SRF, E2F6, NR1I2, ATF6, USF1, FOSB, NR4A2, ZBTB38, MAFK, MXD3, NFE2L2, LMX1A, MXI1, POU1F1, LCOR, JUN, CENPX, NR2F1, RORC

Column: 41467_2023_42445_MOESM5_ESM.xlsx-Supplementary_Table_7-TF1
Caption: Supplementary data
Genes (108): ZNF174, ATF2, E2F1, MLX, GTF2B, NCOA1, PIN1, ATF3, HINFP, E2F2, NR2F1, MXD1, IRX4, MAFK, MAX, FOSB, HMGA1, IKZF3, ARID5A, BATF, CEBPG, NR1H2, JUNB, RXRA, EGR1, BATF3, ARNT, GATA2, VDR, ZNF24, CREB3, NR2C1, PPARD, NR1H3, HOXB7, ZSCAN21, IRF9, MECOM, HESX1, E2F6, MAFF, ETS1, DLX2, MBD3, ESR1, HIF1A, NFYA, MBD2, DACH1, PPARA, NFKB1, SOX4, GATAD2A, FOXP3, LCOR, ESR2, ESRRA, MAFG, ATF4, REL, RELA, KLF6, TBP, RARA, SMAD5, FOSL2, HNF4A, RARB, BMAL1, TP53, SMAD1, SMAD3, BMAL2, RXRG, SHOX, NR1H4, NR4A2, ATF6, E2F4, JUN, NR0B1, PPARG, NR1D2, DDIT3, RARG, FOS, FOSL1, CENPS, NCOA3, HSF2, PHF1, SAFB, GATA1, NR4A1, RBPJ, MYOG, IRF1, ETS2, DR1, MYC, GLI3, TFDP1, HNF4G, NR1I2, HOXA5, ESRRG, NFYB, HOXC8

Column: 41467_2023_42445_MOESM5_ESM.xlsx-Supplementary_Table_7-TF1_Ensembl_Gene_ID
Caption: Supplementary data
Genes (106): MBD2, PPARD, RXRG, EGR1, VDR, ESRRG, NR1H3, SMAD5, CENPS, GATA2, NR1H4, ATF2, IRX4, ARID5A, RARG, NFYB, REL, MYOG, BATF, SAFB, RARB, E2F1, E2F4, NCOA3, MAFF, NR2F1, MLX, PPARG, FOSL2, MAFK, NR1H2, NFYA, PIN1, NFKB1, SOX4, HMGA1, GATA1, HSF2, DLX2, FOSB, SMAD1, HOXA5, CEBPG, NR1I2, NR1D2, HIF1A, MAFG, RBPJ, MXD1, CREB3, JUNB, HNF4G, RELA, ZNF174, TBP, NR0B1, IRF1, DACH1, MAX, JUN, MECOM, FOS, ETS1, ETS2, NR4A2, ZSCAN21, ATF3, IRF9, GTF2B, ATF4, ARNT, MYC, GLI3, ESR1, ESR2, ESRRA, ZNF24, MBD3, IKZF3, HESX1, SMAD3, E2F6, HNF4A, TP53, GATAD2A, LCOR, FOXP3, BMAL2, ATF6, HINFP, NR2C1, FOSL1, NCOA1, BMAL1, SHOX, HOXC8, DDIT3, RXRA, HOXB7, RARA, TFDP1, BATF3, PPARA, NR4A1, KLF6, DR1

Column: 41467_2023_42445_MOESM5_ESM.xlsx-Supplementary_Table_7-TF2; 41467_2023_42445_MOESM5_ESM.xlsx-Supplementary_Table_7-TF2_Ensembl_Gene_ID
Caption: Supplementary data
Genes (121): TP63, ZFP90, HNF4A, POU1F1, RORC, MXD1, RXRG, CEBPG, SAFB2, PPARG, POU5F1, ESR2, HIF1A, SRF, NR1H4, MTERF4, PBX1, DDIT3, MLXIPL, ATF4, IKZF3, KLF5, SMAD4, RELB, SMAD5, ZBTB49, RARA, ZSCAN32, MYCN, ISL1, MXD3, NFYB, TFDP1, TFAP2A, NR2C2, HOXB7, MAF, NCOA1, MAFK, TFDP2, MLX, IKZF5, ZNF446, JUN, ZNF133, THAP7, MECOM, SIM1, NFYA, SAFB, IKZF4, SOX10, ZNF281, NR0B1, MXI1, ZBTB32, RXRA, PLSCR1, ZBTB16, TBP, USF1, ESR1, MLXIP, NR1I2, POU2F2, TEAD4, NFE2L2, LMX1A, NR2F2, VDR, ZFPM2, FOSL2, GATA3, PPARD, MAZ, THRA, MBD3, TWIST2, SMYD3, RARB, STAT1, CLOCK, YY1, SKI, RARG, ZFP91, SOX6, MYC, NFYC, JUNB, SIM2, HOXC8, NR1I3, LCOR, MAFG, MXD4, NFE2L1, ZNF24, FOSB, PCGF2, CENPX, STAT5A, MSX1, SMAD1, NCOA3, REL, ESRRA, SMAD3, RELA, NR3C1, THRB, FOS, NR1H3, MNT, ZNF121, MBD2, PIN1, SOX5, TP53, FOSL1, PPARA

Column: 41467_2023_42445_MOESM5_ESM.xlsx-Supplementary_Table_8-TF1; 41467_2023_42445_MOESM5_ESM.xlsx-Supplementary_Table_8-TF1_Ensembl_Gene_ID
Caption: Supplementary data
Genes (69): EGR1, ZNF24, DR1, NCOA1, SMAD3, DDIT3, HSF2, PPARG, MLX, VDR, GATAD2A, TP53, GATA1, IRF9, NFYB, NR1H3, IKZF3, DLX2, FOSB, ESRRA, ARNT, RELA, ATF3, RXRG, PPARD, DACH1, RARG, HINFP, HIF1A, NFKB1, HNF4A, GLI3, ATF2, MAFK, NR3C1, NR0B1, SHOX, MAX, FOSL2, TWIST2, HOXB7, SMAD1, JUN, HOXC8, ESR2, ATF4, ESRRG, BMAL1, SAFB, ESR1, RARA, THRA, RARB, RXRA, BMAL2, SMAD5, FOSL1, ZBTB16, CREB3, NR1H2, CEBPG, NR2C1, NR1H4, PIN1, FOS, MYC, MBD3, NFYA, REL

Column: 41467_2023_42445_MOESM5_ESM.xlsx-Supplementary_Table_8-TF2; 41467_2023_42445_MOESM5_ESM.xlsx-Supplementary_Table_8-TF2_Ensembl_Gene_ID
Caption: Supplementary data
Genes (105): MBD2, MYC, E2F4, REL, PPARA, NR1I3, TFAP2A, POU5F1, THRB, RORC, NCOA3, THRA, STAT1, E2F1, ZFP91, FOSL1, RXRG, HMGA1, TEAD4, NR4A2, MAFF, NR4A1, ZBTB16, YY1, ESRRA, IRX4, PPARG, NR0B1, PLSCR1, MLXIP, SOX5, HNF4A, SOX6, ZNF446, NR1H3, IKZF4, USF1, MAFG, SMAD1, RXRA, PCGF2, ETS1, NR2F1, DDIT3, FOSB, ZNF281, PBX1, HIF1A, SIM1, JUN, MXD1, NR2C2, RELA, THAP7, RARG, PPARD, SKI, NR2F2, MNT, NFYC, VDR, SAFB2, RELB, TBP, NR1I2, FOS, ISL1, CLOCK, CEBPG, IKZF5, MAFK, TFDP2, ZFPM2, TP63, TFDP1, SMAD3, NFE2L1, JUNB, ATF3, HOXC8, MLXIPL, MLX, SMYD3, MAZ, POU2F2, PIN1, MXI1, ESR2, NR1H4, ZBTB32, TP53, SMAD4, NCOA1, MAF, ZNF133, SIM2, RARA, FOSL2, MXD3, NFYB, NR3C1, MYCN, MTERF4, HOXA5, MXD4

Column: 41467_2023_42445_MOESM5_ESM.xlsx-Supplementary_Table_11-Ensembl_Gene_ID
Caption: Supplementary data
Genes (7): STAT3, PPARG, RARG, MAX, STAT1, RXRG, FOS

Column: 41467_2023_42445_MOESM5_ESM.xlsx-Supplementary_Table_12-TF1_Ensembl_Gene_ID
Caption: Supplementary data
Genes (6): RARG, PPARG, STAT1, MAX, FOS, IRF9

Column: 41467_2023_42445_MOESM5_ESM.xlsx-Supplementary_Table_12-TF2_Ensembl_Gene_ID
Caption: Supplementary data
Genes (7): STAT3, MXD1, JUNB, STAT1, MNT, RXRG, MXD4

Column: 41467_2023_42445_MOESM5_ESM.xlsx-Supplementary_Table_13-Bait_Gene
Caption: Supplementary data
Genes (47): IL10, IFNK, IL26, IL17F, XCL1, IL32, CXCL5, CCL14, CXCL8, IFNA21, CSF2, IL12A, TNFSF14, TNFSF4, IL12B, IL18, CXCL2, IL23A, XCL2, CXCL3, CXCL17, CCL15, IL25, IL34, CXCL10, KITLG, CCL24, CCL3L1, IL33, CCL4, TNFSF10, IL17A, IL36A, CCL3, CCL5, TNFSF8, IL31, CCL22, IL21, IL37, CCL8, IFNL4, IFNA6, CSF1, IFNL1, IFNA7, PF4V1

Column: 41467_2023_42445_MOESM5_ESM.xlsx-Supplementary_Table_13-Bait_Ensembl_Gene_ID
Caption: Supplementary data
Genes (47): IFNL1, IL12A, CXCL3, IL37, IL36A, TNFSF8, IFNA7, TNFSF4, CCL8, IFNA6, CXCL2, CCL3L3, TNFSF14, CXCL8, IL12B, PF4V1, IL23A, IL10, IL31, IL26, CSF2, IFNK, IL17A, CSF1, CCL14, CXCL5, IL18, CCL3, IL33, IL34, IFNL4, CXCL10, IL17F, CCL22, CCL15, IL32, IFNA21, XCL2, CCL24, IL21, CXCL17, KITLG, IL25, CCL5, TNFSF10, CCL4, XCL1

Column: 41467_2023_42445_MOESM5_ESM.xlsx-Supplementary_Table_15-Human_TF
Caption: Supplementary data
Genes (42): ZBTB35, E2F2, DDIT3, ZNF132, ESRRA, TMF1, ATF3, JUNB, CEBPG, RBPJ, RUNX2, STAT1, GTF2B, ZBTB38, IRF1, E2F4, RELA, ESRRG, IRF3, GATAD2B, ATF7, ATF4, MAFG, ZNF669, ZNF84, MYC, E2F6, NR4A1, E4F1, JUN, SMAD3, BCL6, ATF2, TP73, TFAP2A, ZNF765, RARB, FOS, ZBTB25, THRA, ZNF417, YY1

Column: 41467_2023_42445_MOESM5_ESM.xlsx-Supplementary_Table_15-Human_TF_Ensembl_Gene_ID
Caption: Supplementary data
Genes (40): RELA, THRA, ZNF84, SMAD3, DDIT3, ZNF417, IRF3, FOS, ZNF132, ZBTB35, ZNF669, ESRRG, RBPJ, GTF2B, MAFG, CEBPG, TMF1, E2F4, ZBTB25, ZNF765, E4F1, E2F6, ATF7, BCL6, JUNB, ATF3, MYC, ATF4, RUNX2, ZBTB38, STAT1, YY1, ESRRA, IRF1, NR4A1, TFAP2A, TP73, JUN, ATF2, RARB

Column: 41467_2023_42445_MOESM5_ESM.xlsx-Supplementary_Table_16-Bait_Gene; 41467_2023_42445_MOESM5_ESM.xlsx-Supplementary_Table_16-Bait_Ensembl_Gene_ID
Caption: Supplementary data
Genes (23): HSD17B1, IRS4, LCK, SGK1, FGFR2, GPC3, FGFR3, SRC, TMPRSS2, ACSL6, KLK2, SOX21, MYC, TNF, PPARG, TRIP11, TERT, NR4A3, PAX7, LRIG3, CCND2, MET, DCC

Column: 41467_2023_42445_MOESM5_ESM.xlsx-Supplementary_Table_16-Human_TF; 41467_2023_42445_MOESM5_ESM.xlsx-Supplementary_Table_16-Human_TF_Ensembl_Gene_ID
Caption: Supplementary data
Genes (11): E4F1, IRF1, TFAP2A, DDIT3, RBPJ, E2F4, ATF3, THRA, RELA, CEBPG, GTF2B
